Gene lists read by software from the paper's tables and supplementary files (Rummagene). Names were converted to human gene symbols, whatever the organism studied; row order is not kept.

Genes (206): ABCA1, ABCA7, ABI3, ACTB, ADA2, ADAM10, ADGRG1, AIF1, APOC1, APOE, APP, AXL, BIN1, C1QA, C1QB, C1QC, C3AR1, C9orf72, CCR2, CD14, CD180, CD19, CD1D, CD200R1, CD226, CD300A, CD300C, CD300LB, CD300LF, CD33, CD37, CD40, CD44, CD48, CD52, CD58, CD68, CD69, CD80, CD81, CD86, CEMIP2, CHRNE, CLDN7, CLEC2B, CLEC2D, CLEC7A, CLECL1, CLIC1, CLN3, CLU, CR1, CR2, CSF1R, CSF2RA, CSF2RB, CSF3R, CTLA4, CTSB, CTSH, CXCR3, CXCR4, DPYD, EPHA1, FCER1G, FCGR1A, FCGR2A, FCGR2B, FCGR2C, FCGR3A, FCGR3B, FERMT3, FLT1, FOLR2, FPR1, FPR2, FPR3, GBA1, GPNMB, GPR141, GPR183, GPR65, GPR87, GRN, HAVCR1, HEXA, HEXB, HLA-DRB5, ICAM1, ICAM3, IFNGR1, IFNGR2, IL10, IL15, IL15RA, IL1R1, IL1R2, IL1RN, IL21R, IL23A, IL2RA, IL2RG, IL6R, ILDR1, IRF5, IRF8, ITGA5, ITGAL, ITGAM, ITGAX, ITGB2, ITGB3, ITM2B, ITM2C, LAPTM5, LDLR, LDLRAD3, LILRA5, LILRB4, LPAR2, LPL, LRP1, LRP1B, LRP6, LRP8, LRRK2, LSR, LTBR, LYVE1, LYZ, MERTK, MMP9, MRC1, MRC2, MS4A4A, MS4A6A, NFATC1, NFATC2, NLRC4, NLRP3, NPC2, NRP1, NRP2, OLR1, P2RY12, P2RY13, P2RY6, PILRA, PILRB, PLAUR, PLCB3, PLCG2, PLEK, PTPRC, PTPRE, RPL11, RPL7, RYR1, S100A4, SCARB1, SCIMP, SELL, SELPLG, SERPINA1, SIGLEC5, SIGLEC7, SIGLEC9, SIRPA, SIRPB1, SLC16A5, SLC24A4, SLC52A1, SNCA, SORL1, SPI1, SPP1, SQSTM1, SUCNR1, SYK, TARDBP, TGFB1, TGFBI, TGFBR1, TGFBR2, TGFBR3, TLR10, TLR2, TLR4, TLR5, TLR7, TMEM106A, TMEM106B, TNFRSF10B, TNFRSF13C, TNFRSF1A, TREM1, TREM2, TREML2, TREML4, TYRO3, TYROBP, UNC13D, VCP, VDR, VENTX, VLDLR
Column: mmc2.xlsx-TREM2_CRISPRi-Unnamed_1; mmc2.xlsx-LDL_uptake_CRISPRi-Unnamed_1; mmc2.xlsx-ApoE_uptake_CRISPRi-Unnamed_1; mmc2.xlsx-DQ-BSA_CRISPRi-Unnamed_1; mmc2.xlsx-GCase_CRISPRi-Unnamed_1; and 11 more

Genes (206): ABCA1, ABCA7, ABI3, ACTB, ADA2, ADAM10, ADGRG1, AIF1, APOC1, APOE, APP, AXL, BIN1, C1QA, C1QB, C1QC, C3AR1, C9orf72, CCR2, CD14, CD180, CD19, CD1D, CD200R1, CD226, CD300A, CD300C, CD300LB, CD300LF, CD33, CD37, CD40, CD44, CD48, CD52, CD58, CD68, CD69, CD80, CD81, CD86, CDKN2A, CEMIP2, CHRNE, CLDN7, CLEC2B, CLEC2D, CLEC7A, CLECL1, CLIC1, CLN3, CLU, CR1, CR2, CSF1R, CSF2RA, CSF2RB, CSF3R, CTLA4, CTSB, CTSH, CXCR3, CXCR4, DPYD, EPHA1, FCER1G, FCGR1A, FCGR2A, FCGR2B, FCGR2C, FCGR3A, FCGR3B, FERMT3, FLT1, FOLR2, FPR1, FPR2, FPR3, GBA1, GPNMB, GPR141, GPR183, GPR65, GPR87, GRN, HAVCR1, HEXA, HEXB, HLA-DRB5, ICAM1, ICAM3, IFNGR1, IFNGR2, IL10, IL15, IL15RA, IL1R1, IL1R2, IL1RN, IL21R, IL23A, IL2RA, IL2RG, IL6R, ILDR1, IRF5, IRF8, ITGA5, ITGAL, ITGAM, ITGAX, ITGB2, ITGB3, ITM2B, ITM2C, LAPTM5, LDLR, LDLRAD3, LILRA5, LILRB4, LPAR2, LPL, LRP1, LRP1B, LRP6, LRP8, LRRK2, LSR, LTBR, LYVE1, LYZ, MERTK, MMP9, MRC1, MRC2, MS4A4A, MS4A6A, NFATC1, NFATC2, NLRC4, NLRP3, NPC2, NRP1, NRP2, OLR1, P2RY12, P2RY13, P2RY6, PILRA, PILRB, PLAUR, PLCB3, PLCG2, PLEK, PTPRC, PTPRE, RYR1, S100A4, SCARB1, SCIMP, SELL, SELPLG, SERPINA1, SIGLEC5, SIGLEC7, SIGLEC9, SIRPA, SIRPB1, SLC16A5, SLC24A4, SLC52A1, SNCA, SORL1, SPI1, SPP1, SQSTM1, SUCNR1, SYK, TARDBP, TGFB1, TGFBI, TGFBR1, TGFBR2, TGFBR3, TLR10, TLR2, TLR4, TLR5, TLR7, TMEM106A, TMEM106B, TNFRSF10B, TNFRSF13C, TNFRSF1A, TP53, TREM1, TREM2, TREML2, TREML4, TYRO3, TYROBP, UNC13D, VCP, VDR, VENTX, VLDLR
Column: mmc2.xlsx-TREM2_CRISPRa-Unnamed_1; mmc2.xlsx-LDL_uptake_CRISPRa-Unnamed_1; mmc2.xlsx-ApoE_uptake_CRISPRa-Unnamed_1; mmc2.xlsx-DQ-BSA_CRISPRa-Unnamed_1; mmc2.xlsx-GCase_CRISPRa-Unnamed_1; and 15 more

Genes (204): ABCA1, ABCA7, ABI3, ACTB, ADA2, ADAM10, ADGRG1, AIF1, APOC1, APOE, APP, AXL, BIN1, C1QA, C1QB, C1QC, C3AR1, C9orf72, CCR2, CD14, CD180, CD19, CD1D, CD200R1, CD226, CD300A, CD300C, CD300LB, CD300LF, CD33, CD37, CD40, CD44, CD48, CD52, CD58, CD68, CD69, CD80, CD81, CD86, CEMIP2, CHRNE, CLDN7, CLEC2B, CLEC2D, CLEC7A, CLECL1, CLIC1, CLN3, CLU, CR1, CR2, CSF1R, CSF2RA, CSF2RB, CSF3R, CTLA4, CTSB, CTSH, CXCR3, CXCR4, DPYD, EPHA1, FCER1G, FCGR1A, FCGR2A, FCGR2B, FCGR2C, FCGR3A, FCGR3B, FERMT3, FLT1, FOLR2, FPR1, FPR2, FPR3, GBA1, GPNMB, GPR141, GPR183, GPR65, GPR87, GRN, HAVCR1, HEXA, HEXB, HLA-DRB5, ICAM1, ICAM3, IFNGR1, IFNGR2, IL10, IL15, IL15RA, IL1R1, IL1R2, IL1RN, IL21R, IL23A, IL2RA, IL2RG, IL6R, ILDR1, IRF5, IRF8, ITGA5, ITGAL, ITGAM, ITGAX, ITGB2, ITGB3, ITM2B, ITM2C, LAPTM5, LDLR, LDLRAD3, LILRA5, LILRB4, LPAR2, LPL, LRP1, LRP1B, LRP6, LRP8, LRRK2, LSR, LTBR, LYVE1, LYZ, MERTK, MMP9, MRC1, MRC2, MS4A4A, MS4A6A, NFATC1, NFATC2, NLRC4, NLRP3, NPC2, NRP1, NRP2, OLR1, P2RY12, P2RY13, P2RY6, PILRA, PILRB, PLAUR, PLCB3, PLCG2, PLEK, PTPRC, PTPRE, RYR1, S100A4, SCARB1, SCIMP, SELL, SELPLG, SERPINA1, SIGLEC5, SIGLEC7, SIGLEC9, SIRPA, SIRPB1, SLC16A5, SLC24A4, SLC52A1, SNCA, SORL1, SPI1, SPP1, SQSTM1, SUCNR1, SYK, TARDBP, TGFB1, TGFBI, TGFBR1, TGFBR2, TGFBR3, TLR10, TLR2, TLR4, TLR5, TLR7, TMEM106A, TMEM106B, TNFRSF10B, TNFRSF13C, TNFRSF1A, TREM1, TREM2, TREML2, TREML4, TYRO3, TYROBP, UNC13D, VCP, VDR, VENTX, VLDLR
Column: mmc2.xlsx-Bodipy_CRISPRi-Unnamed_1; mmc2.xlsx-Lysotracker_CRISPRi-Unnamed_1; mmc3.xlsx-Bodipy_CRISPRi_gene_summary-id; mmc3.xlsx-Lysotracker_CRISPRi_gene_summar-id

Genes (5): BIN1, CLIC1, GBA1, LDLR, SPI1
Column: mmc4.xlsx-Sheet1-Gene

Genes (86): ADA2, AIF1, APOE, AXL, C1QA, C1QB, C1QC, C3AR1, CD14, CD1D, CD300A, CD300LB, CD300LF, CD33, CD37, CD48, CD58, CD68, CD81, CD86, CLEC7A, CLECL1, CLIC1, CSF1R, CSF2RA, CSF3R, DPYD, FCER1G, FCGR2A, FCGR3A, FERMT3, FPR2, FPR3, GBA1, GPR183, GPR65, GRN, HEXA, HEXB, ICAM1, IFNGR1, IFNGR2, IL15RA, IL1RN, IL2RG, ITGA5, ITGAM, ITGAX, ITGB2, ITM2B, LAPTM5, LILRA5, LILRB4, LRP1, LRRK2, LYZ, MRC2, MS4A4A, MS4A6A, NLRC4, NLRP3, NPC2, P2RY6, PILRA, PLEK, PTPRC, RPL11, RPL7, S100A4, SCIMP, SIGLEC7, SIGLEC9, SPI1, SPP1, SQSTM1, TGFB1, TGFBI, TGFBR1, TGFBR2, TLR2, TLR4, TMEM106A, TNFRSF10B, TREM2, TYROBP, VCP
Column: mmc5.xlsx-CRISPRi_module_scores-CRISPRi

Genes (172): ABCA7, ABI3, ACTB, ADA2, ADAM10, ADGRG1, AIF1, APOC1, APOE, AXL, BIN1, C1QA, C1QB, C1QC, C3AR1, C9orf72, CCR2, CD14, CD180, CD1D, CD200R1, CD226, CD300A, CD300C, CD300LB, CD300LF, CD33, CD37, CD40, CD44, CD48, CD52, CD58, CD68, CD69, CD80, CD81, CD86, CEMIP2, CHRNE, CLEC2B, CLECL1, CLIC1, CLN3, CLU, CR1, CR2, CSF1R, CSF2RA, CSF2RB, CSF3R, CTSB, CTSH, CXCR3, CXCR4, DPYD, FCER1G, FCGR1A, FCGR2A, FCGR3A, FCGR3B, FERMT3, FLT1, FOLR2, FPR1, FPR2, FPR3, GBA1, GPNMB, GPR183, HEXB, HLA-DRB5, ICAM1, ICAM3, IFNGR1, IL10, IL15, IL15RA, IL1R1, IL1R2, IL1RN, IL21R, IL23A, IL2RA, IL2RG, IL6R, ILDR1, IRF5, IRF8, ITGA5, ITGAL, ITGAM, ITGAX, ITGB2, ITGB3, ITM2B, ITM2C, LAPTM5, LDLR, LDLRAD3, LILRA5, LILRB4, LPL, LRP1B, LRP6, LRP8, LRRK2, LSR, LTBR, LYVE1, LYZ, MMP9, MRC1, MRC2, MS4A4A, MS4A6A, NFATC1, NFATC2, NLRC4, NLRP3, NPC2, NRP1, OLR1, P2RY12, P2RY13, P2RY6, PILRA, PLAUR, PLCB3, PLCG2, PLEK, PTPRC, RYR1, S100A4, SCARB1, SCIMP, SELL, SELPLG, SIGLEC5, SIRPA, SIRPB1, SLC16A5, SLC24A4, SNCA, SORL1, SPI1, SPP1, SQSTM1, SUCNR1, SYK, TGFB1, TGFBI, TGFBR1, TGFBR2, TGFBR3, TLR10, TLR2, TLR5, TLR7, TMEM106A, TMEM106B, TNFRSF10B, TNFRSF1A, TP53, TREM1, TREM2, TYRO3, TYROBP, UNC13D, VDR, VENTX, VLDLR
Column: mmc5.xlsx-CRISPRa_module_scores-CRISPRa

Paper: PMC13760980
